Source: Rummagene, which extracts columns of genes from supplementary tables. Genes are given as human symbols even where the study used another organism, and not in the table's order.

Genes (10): CD74, CDKN2A, DTHD1, EGR3, GFAP, NCCRP1, NPAS4, RSPH1, TNNT2, WNT1
Column: 11357_2022_533_MOESM5_ESM.docx-0-Table_S1_Primers_used_for_the_real-time_quantitative_PCR_reactions_2; 11357_2022_533_MOESM5_ESM.docx-7-Gene
Caption: Supplementary file5 (DOCX 40 KB)

Genes (41): ACTR3, AKAP13, ANKRA2, ANXA1, AP2B1, APP, ATG5, BCL11A, BCL2, BDNF, BPI, BRD9, C1R, C3, CALM3, CAP2, CAPN1, CASK, CD47, CD74, CDH6, CHD4, CLSTN1, CP, CPE, CRH, CRYAB, CTSK, CUEDC2, CXADR, CYBB, CYCS, EIF4E, EPHX1, ETFDH, FGF13, FMNL1, FTH1, GAP43, GLO1, GNB1
Column: 11357_2022_533_MOESM5_ESM.docx-4-ABLIM3
Caption: Supplementary file5 (DOCX 40 KB)

Genes (41): GPR137, GRB14, GSTA4, GSTM3, HADHA, HBP1, HDAC3, HMGCR, HMGCS1, HMGN3, IL13RA1, INPP5F, ITPKA, KARS1, KHDRBS3, LAMP1, LAPTM5, LARS1, LMO4, LZTS2, M6PR, MAP2K4, MARK1, MRC1, MTX2, NELL2, NFKBIA, NPC1, NPC2, NPY, NUDC, NUPR1, OLFM1, OSBPL1A, PAK1, PAM, PCSK1, PDLIM4, PENK, PFDN5, PIK3C3
Column: 11357_2022_533_MOESM5_ESM.docx-4-GPHN
Caption: Supplementary file5 (DOCX 40 KB)

Genes (40): PKIG, PLK2, PPP2CB, PRDX6, PTMA, PTPRG, QDPR, RANBP9, RARRES2, RCN1, RDH11, RGS6, RHOG, RPL4, RPS21, RPS25, RRAS2, RTN1, S100A1, SERBP1, SLC17A7, SNCA, SNRPD1, SRPK2, SST, SSTR2, SUB1, SUMO2, TAC1, TLN1, TLR4, TMEM132A, TXNIP, TYRO3, UQCRFS1, VWF, WASF1, YWHAB, YWHAE, ZNF423
Column: 11357_2022_533_MOESM5_ESM.docx-4-PIN1
Caption: Supplementary file5 (DOCX 40 KB)

Genes (26): ARL5A, C1QB, C2CD2L, CEBPA, CX3CL1, EPHA4, GABRA2, HDAC2, HIVEP2, HOMER1, ITM2C, LANCL1, NRP1, PML, PRKCD, PTGR1, SCG2, SCG3, SEMA4A, SHISAL1, SLC8A2, SORCS1, STMN1, STMN3, THBS3, TRIM24
Column: 11357_2022_533_MOESM5_ESM.docx-6-Gene_name; 11357_2022_533_MOESM5_ESM.docx-6-HS_gene_ID
Caption: Supplementary file5 (DOCX 40 KB)

Paper: PMC9213612
